Paper: PMC9338531 (part 3 of 6)
Source: Rummagene, which extracts columns of genes from supplementary tables. Genes are given as human symbols even where the study used another organism, and not in the table's order.

Column: 13046_2022_2445_MOESM18_ESM.xlsx-AASE_EC109_KD-GeneID
Caption: To examine the role of ADAR, we identified AASE in **11**  Additional file 18: Table S11. AASE analysis of ADAR knockdown/knockout/overexpression cancer cell lines
Genes (2049): AAGAB, AARS2, AARSD1, AASDH, AATF, ABCA13, ABCA2, ABCA7, ABCC2, ABCC3, ABCD4, ABCE1, ABCF2-H2BK1, ABTB1, ACACA, ACAD9, ACADVL, ACAP3, ACBD4, ACIN1, ACOX3, ACP2, ACSS2, ACTB, ACTG1, ACTMAP, ACTR3B, ACVR1, ADAM15, ADAM33, ADAMTS5, ADAMTSL4, ADARB1, ADCK1, ADCY7, ADGRA2, ADGRE2, ADGRE5, ADGRG6, ADNP, AFMID, AGAP6, AGMAT, AGO2, AGRN, AHRR, AIRIM, AK2, AKAP8L, AKR1A1, AKT1, ALDH3A2, ALDH7A1, ALG1, ALG3, ALKBH3, ALOX15, ALPI, ALPL, ALPP, ALS2CL, AMBRA1, AMH, AMMECR1L, AMOTL2, AMY2B, AMZ2, ANAPC1, ANAPC7, ANKH, ANKIB1, ANKLE2, ANKRD10, ANKRD11, ANKRD13B, ANKRD13D, ANKRD23, ANKRD54, ANKS6, ANLN, ANP32B, ANXA2, ANXA5, ANXA8, AOC2, AP2A2, AP3D1, AP3M1, AP4B1, AP5Z1, APC, APEH, APEX1, APIP, APLP2, APOO, APPL2, APTX, ARAP1, ARFGAP2, ARFIP1, ARFIP2, ARHGAP17, ARHGAP27, ARHGAP32, ARHGAP4, ARHGAP45, ARHGEF10L, ARHGEF12, ARHGEF16, ARHGEF17, ARHGEF18, ARIH2, ARL16, ARL2BP, ARL6IP4, ARL8A, ARMCX5, ARMH1, ARPC3, ARRDC1, ASH1L, ASH2L, ASL, ASNS, ASPG, ASPHD1, ASPSCR1, ASS1, ASXL1, ATG13, ATG2B, ATG4D, ATG7, ATP11A, ATP13A1, ATP13A2, ATP1B3, ATP2A1, ATP2A2, ATP5F1B, ATP5F1D, ATP5MC2, ATP5MC3, ATP5PF, ATP5PO, ATP6V0B, ATPAF2, ATXN2, ATXN2L, AUP1, AVL9, AZI2, B2M, B3GALNT2, B4GALT2, B4GALT5, BAD, BAG1, BAG6, BAHCC1, BAX, BAZ2A, BBS2, BCCIP, BCL2L1, BCL2L12, BCL7B, BCL7C, BDH2, BECN1, BICC1, BIN1, BIRC6, BIVM, BLM, BLTP2, BMP1, BOP1, BPNT2, BRAT1, BRD2, BRD3OS, BSG, BTG3, BTN2A1, C11orf98, C1QTNF12, C1QTNF6, C1orf35, C1orf54, C2CD2L, C2orf68, C4BPB, C4orf36, C8G, C8orf82, CABIN1, CACNA1H, CALR, CALU, CAMK1, CAMK1D, CAMK2G, CAMTA1, CANT1, CAP1, CAPG, CAPN12, CAPN15, CARD10, CARD14, CARD8, CARD9, CARHSP1, CARS2, CATSPER2, CAV1, CBS, CC2D1A, CCDC138, CCDC157, CCDC159, CCDC24, CCDC32, CCDC51, CCDC57, CCDC66, CCDC9, CCHCR1, CCN5, CCNL2, CCT4, CCT5, CD276, CD44, CD46, CD59, CD63, CDC16, CDCA7, CDCA7L, CDCA8, CDH24, CDIPT, CDK12, CDK16, CDK4, CDK5RAP1, CDK5RAP3, CDKAL1, CDKL3, CDKN3, CDNF, CDPF1, CDYL, CEACAM19, CELF1, CELSR3, CEMIP2, CENATAC, CENPI, CENPK, CENPS-CORT, CENPT, CENPX, CEP104, CEP126, CEP131, CEP170, CEP350, CEP55, CEP57, CEP95, CERCAM, CERK, CES3, CFAP119, CFAP44, CHAF1B, CHD4, CHEK2, CHFR, CHPF2, CHPT1, CHTF18, CHTF8, CIAO1, CIAO3, CIAPIN1, CIC, CINP, CIRBP, CIZ1, CKAP5, CKB, CLASRP, CLCC1, CLDN15, CLIC1, CLIP4, CLN6, CLPTM1L, CLSTN1, CLTA, CLTC, CLU, CLUH, CMBL, CMC2, CMIP, CMTM1, CMTR1, CNKSR3, CNN2, CNNM3, CNOT1, CNOT2, CNPY3, CNTLN, CNTNAP3B, CNTRL, COA1, COA4, COL4A4, COL5A1, COL6A1, COL7A1, COL9A3, COLGALT1, COMMD3, COMMD3-BMI1, COMMD4, COMMD6, COMMD9, COPB1, COPB2, COPS5, CORO1B, CORO7-PAM16, COX11, COX4I1, COX5B, CPLANE1, CPNE1, CPNE2, CPNE7, CPS1, CPSF7, CRACDL, CRAT, CREBBP, CREBZF, CREG2, CRELD1, CREM, CRIM1, CRIP1, CROCC, CRTC3, CRY1, CRYBG2, CSGALNACT1, CSGALNACT2, CSNK2A1, CSPG5, CTBP2, CTC1, CTDSP1, CTNNA1, CTNND1, CTNS, CTSB, CTSF, CTSL, CTSV, CTTNBP2NL, CUL2, CUL4A, CUL9, CUX1, CWF19L1, CYB561D2, CYBA, CYC1, CYP4F12, CYP4F3, DAB2, DAB2IP, DAG1, DAP3, DCBLD2, DCLRE1B, DCTPP1, DCXR, DDB2, DDHD2, DDIT3, DDX1, DDX11, DDX23, DDX39B, DDX3X, DDX5, DDX52, DEAF1, DEDD2, DEK, DENND2B, DENND3, DGKQ, DGKZ, DGUOK, DHFR, DHRS11, DHRS4L2, DHX15, DHX30, DHX35, DHX38, DHX9, DIABLO, DIP2A, DLG5, DMAC2L, DMPK, DMXL2, DNA2, DNAAF3, DNAAF9, DNAH14, DNAH17, DNAJC10, DNAJC17, DNAJC2, DNASE1, DNHD1, DNPH1, DOCK5, DOCK6, DOCK7, DOK1, DOK4, DONSON, DPF1, DPF2, DPH7, DPM1, DPP7, DPP8, DPP9, DPY19L3, DTWD1, DUS3L, DUT, DVL2, DVL3, DYNC1H1, DYNC2I1, DYNC2I2, DYNC2LI1, DYNLL1, DYNLT2B, DYRK1A, DYRK3, DYSF, DZIP1, DZIP3, E2F3, E2F4, E2F8, E4F1, EBP, ECH1, ECHDC2, ECI1, ECT2, EDC3, EEF1A1, EEF1A2, EEF1D, EEF1G, EEF2, EEF2KMT, EFEMP1, EFEMP2, EFHD2, EFL1, EGFL7, EGFL8, EHBP1L1, EHMT1, EIF1, EIF2D, EIF2S3, EIF3CL, EIF3D, EIF3G, EIF4A2, EIF4ENIF1, EIF4G1, ELAC2, ELAPOR2, ELF2, ELMO3, ELMOD3, ELOB, ELOC, ELOVL1, ELP2, ELP5, ELP6, ENDOG, ENDOV, ENGASE, ENO2, ENO3, ENOX1, ENSA, ENTPD6, ENTR1, ENTREP3, EOLA1, EP300, EPB41L1, EPB41L5, EPC2, EPDR1, EPG5, EPHX1, EPS8L2, ERBB2, ERCC1, ERCC6L2, ERGIC3, ERI3, ERICH1, ERLIN1, ERP29, ESAM, ESCO2, ESPN, ESRRA, ETFA, ETHE1, ETV1, EWSR1, EXOC3L4, EXOC7, EXTL3, EZH1, EZH2, FAAP20, FADS1, FADS3, FAF2, FAHD2A, FAM111A, FAM133B, FAM13A, FAM168A, FAM174C, FAM185A, FAM193B, FAM221A, FAM227A, FAM32A, FAM50A, FANCA, FANCG, FANCI, FANK1, FARS2, FARSA, FARSB, FASN, FASTK, FASTKD4, FBF1, FBLIM1, FBLN1, FBRS, FBRSL1, FBXL16, FBXL18, FBXL19, FBXL6, FBXO27, FBXO4, FBXO9, FBXW5, FCGRT, FCHO1, FDFT1, FDPS, FERMT1, FKBP10, FKBP1A, FKBP2, FKRP, FLNA, FLT3LG, FMNL1, FMNL2, FN3K, FNBP4, FNTA, FOCAD, FOLR1, FOXJ3, FOXP4, FOXRED2, FPGS, FRRS1, FSIP1, FST, FSTL3, FSTL4, FTH1, FTSJ1, FUBP1, FUS, FYRD1, G6PD, GABBR1, GABPB2, GABRE, GADD45A, GAK, GALK1, GALK2, GALNT2, GALT, GAMT, GAPDH, GAR1, GARNL3, GARRE1, GATD1, GBA1, GBF1, GCDH, GCFC2, GDA, GDI2, GDPD5, GFPT1, GFUS, GGA1, GGACT, GGT1, GIGYF1, GIGYF2, GIN1, GINS4, GIPC1, GLB1, GLCE, GLE1, GLI1, GLIS3, GLMP, GLOD4, GLP2R, GLS, GLTP, GMCL1, GMEB2, GNGT1, GNL2, GNL3L, GNPTG, GOLGA2, GOLGA3, GON4L, GORAB, GPAA1, GPANK1, GPATCH4, GPATCH8, GPBP1, GPBP1L1, GPHRA, GPI, GPNMB, GPR108, GPR137, GPR156, GPR162, GPR176, GPRC5A, GPRC5C, GPRIN2, GPX8, GRAMD1A, GRAMD4, GRB10, GRIN2D, GRIN3B, GRINA, GRN, GSE1, GSN, GSTM4, GSTP1, GSTT2B, GTF2IRD1, GTPBP1, GTPBP10, GTPBP2, GUK1, GUSB, GXYLT2, H2AZ1, H3-3A, HADH, HAP1, HAUS1, HAUS2, HAX1, HBP1, HCFC1R1, HDAC1, HDAC10, HDAC7, HDGF, HDLBP, HEATR6, HECTD4, HERC4, HGS, HGSNAT, HIBADH, HIP1, HLCS, HMCN2, HMG20B, HMGA1, HMGB3, HMGN1, HMMR, HNRNPA2B1, HNRNPDL, HNRNPF, HNRNPH1, HNRNPL, HNRNPR, HNRNPU, HPCAL1, HR, HRAS, HROB, HSD17B10, HSF4, HSP90B1, HSPA8, HSPB1, HSPBAP1, HSPBP1, HSPE1, HSPE1-MOB4, HSPG2, HUWE1, HYI, HYOU1, IARS1, ICAM3, ICOSLG, IDH1, IDH3B, IDH3G, IDO2, IDUA, IER3, IFFO1, IFI35, IFT122, IFT27, IFT56, IFT81, IFTAP, IGF2BP3, IKBKB, IL15, IL15RA, IL17RC, IL17RE, ILF3, ILK, ILKAP, ILRUN, IMMP1L, INKA1, INO80D, INPP5K, INPPL1, INSIG1, INTS11, INTS15, INTS2, INTS8, IP6K1, IPO7, IPO8, IPO9, IQCK, IQGAP3, IRF1, ISG15, IST1, ISY1, ITGA5, ITGAD, ITGB1, ITGB1BP1, ITPKA, ITPR3, ITPRID2, JHY, JMJD8, JOSD1, JTB, JUP, KANK1, KANK2, KAT2A, KATNA1, KATNBL1, KATNIP, KAZALD1, KCNH4, KCNIP3, KCNN4, KCP, KCTD20, KDELR1, KDM1B, KDM2B, KDM3B, KDM4B, KDM5C, KDM7A, KGD4, KHDC4, KHDRBS1, KIAA1217, KIAA1328, KIF14, KIF15, KIF20A, KIF21B, KIF22, KIF26A, KIFC2, KIFC3, KLC3, KLC4, KLHDC9, KLHL13, KLHL20, KLHL30, KLHL5, KMT2A, KMT2D, KMT5C, KRT15, KYAT1, KYNU, L1CAM, LAMA3, LAMA5, LAPTM4B, LARP7, LCORL, LDAH, LEKR1, LENG8, LEO1, LETMD1, LGALS1, LGALS3, LGALS9, LHPP, LIAS, LINS1, LIPH, LLGL1, LLGL2, LMF1, LMNA, LMNTD2, LMO7, LMX1B, LOC102724159, LONP1, LOXL2, LPCAT1, LPIN2, LPP, LRFN4, LRIF1, LRP5, LRPPRC, LRR1, LRRC1, LRRC37B, LRRC45, LRRC59, LRRN2, LSM10, LSM14B, LSM4, LSM8, LTAP1, LTBP1, LTBR, LUC7L, LUC7L2, LUC7L3, LYSET, MACF1, MACROD1, MACROH2A1, MAF1, MAFK, MAGEA3, MAMDC4, MAN1B1, MAN2C1, MANBA, MAOB, MAP1LC3A, MAP2K2, MAP2K7, MAP3K4, MAP4, MAP4K2, MAPK15, MAPK8IP3, MAPKAP1, MAPKAPK2, MAPKBP1, MARK3, MARVELD1, MAST3, MASTL, MATCAP1, MBD3, MBNL1, MBTPS1, MCAM, MCF2L, MCM2, MCM3, MCM4, MCM7, MCRIP2, MCTP2, MDH2, MDN1, ME3, MED12, MED22, MEF2A, MEGF6, MEMO1, MEN1, MEOX1, MESD, METAP2, METTL23, METTL2B, METTL8, MFSD11, MFSD12, MFSD8, MGAT4B, MGMT, MGRN1, MGST3, MICA, MICAL1, MICU2, MIF, MINDY1, MINK1, MITF, MKS1, MLH1, MLLT10, MLXIP, MLXIPL, MMP17, MMP19, MMS19, MORC2, MPHOSPH9, MPPE1, MPV17, MRC2, MRFAP1, MRGBP, MRI1, MROH1, MROH6, MROH7, MRPL11, MRPL2, MRPL21, MRPL22, MRPL24, MRPL3, MRPL33, MRPS16, MRPS21, MRPS27, MRPS6, MRPS7, MSH3, MSH6, MSLN, MST1, MST1R, MSTO1, MTAP, MTCH1, MTCP1, MTERF4, MTF2, MTFR1, MTFR1L, MTG2, MTO1, MTR, MTRES1, MTX1, MUC1, MUC13, MUTYH, MVP, MXD3, MYBBP1A, MYG1, MYH9, MYL6, MYL6B, MYNN, MYO18A, MYPOP, MYRF, MZT1, N4BP2L2, NAA10, NAA25, NABP1, NADK, NAE1, NAGK, NALCN, NAP1L1, NAP1L4, NAPB, NAPRT, NASP, NAT9, NAV2, NBEAL2, NBPF26, NBPF9, NCAPD2, NCAPD3, NCAPG2, NCAPH2, NCKAP5L, NCLN, NCOA1, NCOR2, NDE1, NDOR1, NDST2, NDUFAB1, NDUFAF3, NDUFAF6, NDUFAF7, NDUFB1, NDUFB3, NDUFB4, NDUFB9, NDUFS6, NDUFV1, NEIL2, NEK11, NEK6, NELFCD, NEMP1, NEU1, NEURL4, NFATC2IP, NFATC3, NFKB2, NFRKB, NFXL1, NFYA, NFYC, NIF3L1, NIPA1, NIT1, NIT2, NLRC5, NLRP1, NMD3, NME1, NME3, NME4, NMT2, NOC2L, NOD1, NOL6, NOL7, NONO, NOP56, NOP9, NOXA1, NPC1, NPDC1, NPEPPS, NPHP1, NPHP3, NPIPA1, NPIPA8, NPIPB5, NPTN, NPTX1, NR1H2, NR2C2, NR4A2, NR4A3, NRG4, NRP1, NSMCE2, NSRP1, NSUN4, NSUN5, NT5C2, NTMT1, NUAK2, NUBP2, NUCLEOLIN, NUDT13, NUDT9, NUMA1, NUMB, NUP160, NUP188, NUP205, NUP58, NUP85, NUP88, NUPR1, NXNL2, OAS3, OAZ1, OCIAD1, ODC1, ODF2, OGA, OGFOD2, OGFR, OPN3, OPTN, OR51B5, ORC3, OSBP2, OSBPL11, OSBPL1A, OSBPL3, OSBPL5, OSBPL6, OSBPL7, OSBPL9, OSGEP, OTUB1, OTUD3, OTUD4, OTUD5, OTUD7A, OXNAD1, P3H1, P4HB, P4HTM, PACSIN3, PAFAH1B3, PALS1, PAM16, PAN2, PAQR3, PAQR6, PARK7, PARP3, PARPBP, PAXX, PBDC1, PCGF1, PCID2, PCM1, PCMTD2, PCNP, PCNX2, PCNX4, PCOLCE, PCSK6, PCSK7, PCSK9, PDCD11, PDCD2, PDCD6IP, PDE10A, PDE1A, PDE7A, PDE9A, PDGFA, PDHB, PDHX, PDIA6, PDLIM2, PDLIM7, PDP1, PDPK1, PEAR1, PES1, PEX26, PEX6, PEX7, PFDN5, PFKFB4, PFKL, PFKM, PFN1, PGAP2, PGBD2, PGD, PGGHG, PGK1, PHACTR4, PHF10, PHF12, PHF3, PHF6, PHKG2, PHLDB1, PHRF1, PHYKPL, PIAS4, PICK1, PIDD1, PIEZO1, PIGP, PIGT, PIK3C2B, PIKFYVE, PILRB, PIMREG, PIP4K2B, PIP5KL1, PIR, PISD, PITPNM1, PITPNM2, PIWIL4, PKD1, PKDCC, PKM, PKMYT1, PKN2, PKN3, PLAC8, PLAGL1, PLCB2, PLCD3, PLD2, PLD3, PLEC, PLEKHA1, PLEKHA6, PLEKHH2, PLEKHJ1, PLEKHN1, PLK1, PLOD2, PLOD3, PLS3, PLSCR1, PLSCR3, PLXNA3, PLXNB1, PLXNB2, PLXNB3, PLXND1, PMF1, PMF1-BGLAP, PNN, PNPLA6, POFUT2, POGLUT1, POGZ, POLB, POLE, POLG, POLL, POLR1C, POLR2B, POLR2E, POLR3A, POLR3G, POM121, POMGNT1, POMZP3, PON2, PPA2, PPEF1, PPFIA4, PPHLN1, PPIA, PPIL2, PPIL3, PPOX, PPP1R16A, PPP1R35, PPP1R3E, PPP2R2B, PPP2R2D, PPP4R3B, PPP6R2, PPRC1, PPT2, PPTC7, PQBP1, PRC1, PRDM11, PRDM15, PRDX4, PREPL, PRIM2, PRKAG1, PRKCD, PRKCSH, PRKD3, PRMT2, PRMT3, PRMT5, PRMT7, PRP4K, PRPF8, PRR14, PRR3, PRRC2A, PRRC2C, PRSS21, PSAP, PSG5, PSMB3, PSMD2, PSMD4, PSMD6, PSME2, PTBP1, PTBP2, PTDSS2, PTEN, PTGS2, PTN, PTP4A1, PTPN23, PTPN3, PTPN4, PTPRF, PTPRS, PTRH1, PUM1, PUM2, PWWP2B, PXDN, PXN, PYCR1, QARS1, QPCTL, QPRT, QSER1, QTGAL, QTRT2, RAB24, RAB26, RAB2B, RAB3GAP1, RAB40C, RAB5B, RABGGTB, RABL6, RACGAP1, RACK1, RAD17, RAD52, RAD54L2, RALGAPB, RALY, RAN, RANBP1, RANGAP1, RAP1GAP2, RAP2C, RASSF7, RAVER1, RBIS, RBM23, RBM39, RBM4, RBM41, RBM6, RBM8A, RBMS2, RBMX, RC3H2, RCC1L, RDH11, RDH13, REC8, RECQL4, REEP4, RELA, RELT, RER1, REX1BD, RFC5, RGL2, RGL3, RGS11, RHBDL1, RHCE, RHOBTB3, RHOD, RIC8A, RIC8B, RIMKLB, RIN1, RNASEH2C, RND3, RNF121, RNF123, RNF126, RNF170, RNF182, RNF207, RNF212, RNF31, RNF34, RNF40, RNF44, ROR2, RPE, RPIA, RPL10, RPL10A, RPL11, RPL13, RPL13A, RPL15, RPL19, RPL22, RPL23, RPL24, RPL27A, RPL3, RPL30, RPL31, RPL32, RPL34, RPL35A, RPL37A, RPL4, RPL5, RPL6, RPL7, RPL7A, RPLP2, RPP40, RPRD2, RPS11, RPS17, RPS19, RPS20, RPS23, RPS25, RPS27, RPS27L, RPS5, RPS6KA1, RPS6KB1, RPS6KB2, RPS9, RPUSD1, RRAGB, RSAD1, RSPH3, RSPO3, RSRP1, RTF1, RUFY1, RUNDC3B, RUSC1, RUVBL2, RWDD2A, RWDD2B, RWDD4, RYR2, S100A13, S100A16, S100A6, SACK1H, SARM1, SAT1, SBDS, SBNO2, SC5D, SCAF11, SCAMP3, SCARB1, SCG5, SCHIP1, SCMH1, SCO1, SCRIB, SCRN3, SCYL1, SDF2, SEC13, SEC16A, SEC22B, SECISBP2, SELENOH, SEMA3B, SEMA3F, SENP1, SENP5, SEPTIN9, SETD2, SETD5, SF3A1, SFI1, SFSWAP, SGK1, SGMS2, SGSM1, SGSM3, SH2B1, SH2D2A, SH3BP2, SH3TC1, SHARPIN, SHC1, SHF, SHLD2, SHLD3, SHMT1, SHMT2, SIGMAR1, SIK1, SIRT6, SIVA1, SKIC3, SKIL, SKP2, SLC10A3, SLC11A2, SLC16A3, SLC16A6, SLC16A9, SLC22A5, SLC23A2, SLC25A19, SLC25A22, SLC25A23, SLC25A26, SLC25A3, SLC25A32, SLC25A34, SLC25A37, SLC25A40, SLC26A11, SLC26A6, SLC27A3, SLC27A4, SLC29A1, SLC29A2, SLC2A11, SLC2A13, SLC2A4RG, SLC2A6, SLC2A8, SLC2A9, SLC33A2, SLC35A2, SLC35E1, SLC37A3, SLC37A4, SLC38A1, SLC38A10, SLC38A5, SLC38A7, SLC39A13, SLC41A3, SLC47A2, SLC49A3, SLC4A11, SLC4A2, SLC4A3, SLC50A1, SLC68A1, SLC6A9, SLC71A2, SLC8B1, SLC9A1, SLC9A5, SLCO4A1, SMAD4, SMARCC2, SMC1A, SMC4, SMC5, SMCHD1, SMG5, SMG7, SMIM7, SMNDC1, SMPD1, SMPDL3A, SMURF1, SMYD4, SNAPC4, SNCA, SNED1, SNRNP200, SNRPA, SNRPA1, SNRPC, SNRPE, SNX14, SNX5, SOD1, SON, SORCS2, SP140L, SPAG4, SPAG5, SPART, SPATA20, SPATA33, SPATA6, SPDL1, SPG11, SPIDR, SPIN1, SPINK13, SPINK5, SPINK6, SPNS1, SPOUT1, SPTAN1, SPTBN2, SQSTM1, SRBD1, SREK1, SREK1IP1, SRI, SRPK2, SRRM1, SRRT, SRSF10, SRSF11, SRSF2, SS18, SSBP4, SSR2, SSR4, SSRP1, SSX2IP, ST7L, STAMBP, STAP2, STARD3NL, STAT2, STAT5A, STAT6, STEAP3, STIL, STK25, STRBP, STRIP1, STRIP2, STT3A, STX17, STXBP2, STXBP5, SUGP1, SUN1, SUPT5H, SYCE1L, SYCE2, SYNCRIP, SYNE2, SYNGAP1, SYNRG, SYT12, SZT2, TADA3, TAF1, TAF12, TAF1C, TAF1D, TAF6L, TARBP1, TARBP2, TARDBP, TBC1D16, TBC1D24, TBC1D25, TBCA, TBL1XR1, TBX1, TBX3, TCEA2, TCF19, TCF25, TCF3, TCFL5, TCIRG1, TCN2, TCOF1, TDG, TDP1, TECPR2, TEDC1, TELO2, TENT2, TEP1, TEX10, TEX264, TFAP2A, TFDP1, TFE3, TFEB, TFR2, TFRC, TGFB3, TGFBR3L, THOC6, THOP1, THRAP3, THSD8, TIAL1, TIMM17B, TIMM23, TIMM44, TIMM9, TINAGL1, TINF2, TK1, TM4SF1, TMBIM6, TMC5, TMC6, TMCO6, TMED8, TMED9, TMEM123, TMEM127, TMEM131, TMEM138, TMEM141, TMEM147, TMEM14B, TMEM14C, TMEM161B, TMEM184A, TMEM184B, TMEM230, TMEM234, TMEM253, TMEM258, TMEM259, TMEM39A, TMEM40, TMEM52B, TMEM68, TMEM79, TMPRSS3, TMPRSS9, TMTC4, TMUB1, TMUB2, TNFAIP1, TNFAIP2, TNFRSF10B, TNFSF13, TNPO3, TOP6BL, TOPBP1, TOR3A, TOR4A, TP53I13, TP73, TPCN2, TPD52L2, TPGS2, TPI1, TPM1, TPM2, TPM4, TPRA1, TPRKB, TPT1, TRABD, TRAF4, TRAIP, TRAPPC10, TRAPPC14, TRAPPC2, TRAPPC6B, TRAPPC8, TRIM28, TRIM29, TRIM41, TRIM56, TRIO, TRIOBP, TRIP4, TRIP6, TRMT13, TRMU, TROAP, TRPC4AP, TRPM7, TRPT1, TRRAP, TRUB1, TSEN2, TSKS, TSLIG1, TSNAXIP1, TSR2, TSTD2, TTC16, TTC21A, TTC23, TTC3, TTC7A, TTC8, TTC9C, TTF2, TTL, TUBA1B, TUBA1C, TUBGCP2, TUBGCP6, TWF2, TXLNA, TXLNG, TXNDC12, TXNRD2, TYW3, UAP1L1, UBA1, UBA52, UBAP2L, UBE2B, UBE2C, UBE2D3, UBE2F, UBE2G1, UBE2J2, UBE2L3, UBE2S, UBE2V1, UBE3A, UBE3D, UBL5, UBL7, UBP1, UBQLN4, UBXN11, UBXN2A, UEVLD, ULK3, UMAD1, UNC119, UNC13D, UPP1, UQCC1, UQCR11, UQCRC1, UQCRH, URM1, USF1, USH1C, USP25, USP34, USP36, USP37, USP40, USP42, USP9X, UTP14A, UXT, VAC14, VAMP7, VAPB, VARS1, VCP, VDAC1, VDAC2, VEGFB, VKORC1L1, VMA12, VPS11, VPS13A, VPS28, VPS51, VPS52, VPS54, VPS72, VPS8, VPS9D1, VRK2, VWA7, WASHC2C, WBP2, WDFY3, WDR1, WDR11, WDR13, WDR26, WDR27, WDR44, WDR45, WDR6, WDR76, WDR77, WDR81, WDR89, WDR90, WFDC1, WHAMM, WHR1, WHRN, WNK1, WNT10B, WRAP73, WWC1, XPNPEP1, XPO4, XRCC3, XRN1, XRRA1, YAF2, YBX1, YDJC, YIPF3, YIPF6, YJEFN3, YJU2B, YPEL4, YWHAZ, ZBTB25, ZBTB38, ZBTB46, ZBTB7B, ZC3HAV1, ZCCHC10, ZDHHC11, ZDHHC21, ZDHHC7, ZER1, ZFAND2B, ZFP1, ZFYVE21, ZFYVE9, ZHX3, ZMIZ1, ZMIZ2, ZMYM2, ZMYM4, ZMYND19, ZNF142, ZNF146, ZNF148, ZNF177, ZNF182, ZNF2, ZNF20, ZNF226, ZNF239, ZNF254, ZNF263, ZNF266, ZNF276, ZNF33A, ZNF384, ZNF41, ZNF419, ZNF426, ZNF45, ZNF468, ZNF487, ZNF490, ZNF511-PRAP1, ZNF512B, ZNF519, ZNF530, ZNF559, ZNF561, ZNF573, ZNF584, ZNF611, ZNF644, ZNF655, ZNF664, ZNF687, ZNF692, ZNF70, ZNF704, ZNF706, ZNF707, ZNF75D, ZNF772, ZNF79, ZNF823, ZNF83, ZNF839, ZNG1A, ZNG1B, ZNG1E, ZRANB3, ZSCAN21, ZSCAN29, ZSWIM8, ZWINT, ZXDC, ZYG11A, ZYX, ZZZ3
